Source: Rummagene, which extracts columns of genes from supplementary tables. Genes are given as human symbols even where the study used another organism, and not in the table's order.

Genes (30): FSTL1, VIM, TMSB10, CXCL12, S100A10, FTH1, HTRA3, GAS6, SMOC2, CYGB, CD55, SPARCL1, RPS27A, MME, PCOLCE2, IGFBP6, PTGDS, COL15A1, APOD, TMSB4X, GPC3, IGF1, PODN, SFRP2, MFAP5, EEF1A1, FBN1, S100A6, CXCL14, SCN7A
Column: 42003_2023_4504_MOESM4_ESM.xlsx-Fig_3-Figure_3D
Caption: for all the figures are provided in a single excel file as Supplementary Data **1**  Supplementary Data 1

Genes (23): PECAM1, PAX7, PTPRC, C1QA, CKM, TTN, PDGFRA, MYF5, ACTA1, APOC1, PLIN1, CIDEA, DCN, PPARG, FBN1, APOE, FLT1, PTPRB, MYL11, VWF, MRC1, ADIPOQ, CD34
Column: 42003_2023_4504_MOESM4_ESM.xlsx-Fig_S1-Figure_S1B
Caption: for all the figures are provided in a single excel file as Supplementary Data **1**  Supplementary Data 1

Genes (51): PCOLCE2, COL4A1, DOCK4, DHRS3, CCNL1, CLEC14A, APOE, GPC3, IGFBP4, SLIT3, PTGDS, MME, SMOC2, ROBO2, ALDH1A2, CD74, SEMA3C, RSPO3, NTRK2, CXCL14, SDK1, MFAP5, ITGA8, CD248, GGT5, COL15A1, ADAMTS5, NAV2, FBN1, LRRTM4, PXDNL, ZNF385B, IRF1, SCN7A, TNXB, GUCY1A2, ITIH5, PTGFR, PRG4, SLC1A7, PODN, CD55, NRP1, FMO2, FN1, CNTN4, FBLN1, PLCB1, CREB5, SPARCL1, SFRP2
Column: 42003_2023_4504_MOESM4_ESM.xlsx-Fig_S3-Figure_S3E
Caption: for all the figures are provided in a single excel file as Supplementary Data **1**  Supplementary Data 1

Genes (36): PLIN2, HADH, ALDH2, CAT, BCL6, PIM3, APOE, ENPP2, LIFR, CHCHD10, IDH3G, DRAM2, NABP1, EPHX2, SLC1A5, ANGPT1, PPARG, ACADM, ACADL, PFKL, COL15A1, CD36, SPARCL1, GPX3, FABP4, GADD45A, TANK, MYLK, COL4A1, CD302, ITIH5, C3, SSPN, ANGPTL4, CCNG2, CMBL
Column: 42003_2023_4504_MOESM4_ESM.xlsx-Fig_S4-Figure_S4B
Caption: for all the figures are provided in a single excel file as Supplementary Data **1**  Supplementary Data 1

Paper: PMC9883500
